Source: Rummagene, which extracts columns of genes from supplementary tables. Genes are given as human symbols even where the study used another organism, and not in the table's order.

Genes (13): KRAS MLH1 PIK3CA CCNE1 CDKN2A TBXT CTNNB1 PIK3R1 TG FGFR2 PPP2R1A ARID1A TP53
Column: jcav10p6466.nxml--Gene
Caption: of the ZJB-ENC1 cell line was prepared for the whole exome sequencing. We obtained 129**3**  Mutations of 10 important genes of ZJB-ENC1 cellsTP53GCCCCAGCCCTCCAGGTARID1ACPPP2R1AA-PIK3R1TGCTNNB1PIK3CAKRASTFGFR2MLH1CCNE1CTTCDKN2A

Paper: PMC6856739
